Gene lists read by software from the paper's tables and supplementary files (Rummagene). Names were converted to human gene symbols, whatever the organism studied; row order is not kept.

Genes (47): CLDN3 SLC2A5 ATP12A AGXT ALDOB ATP4A HS6ST2 VCAN GOT1 CKMT1B COXFA4L2 TGFBI PKLR OGDHL PHYH G6PC1 EGLN3 AADAT ADH1A ADH6 GPR87 CLDN9 PFKFB3 PCK1 ALDH3B2 SLC2A2 MAOB DCN MIOX COX6A2 B3GNT3 NDST3 PCK2 SLC2A4 TFF3 TGFA TAT ATP6V0A4 ATP6V0D2 ADH1B PC ANG ATP6V1B1 CHST6 AK4 CHST4 MGST1
Column: pcbi.1012963.s008.xlsx-S1_Table-Unnamed_1

Genes (14): ADH1A ATP4A MAOB UCP1 LIPF AGXT PC ADH1B DCN GOT1 VCAN PFKFB3 AADAT TAT
Column: pcbi.1012963.s009.xlsx-S2_Table-S2_Table_Respiratory_gene_signatures_identified_as_potential_drug_targets

Paper: PMC11981224
